Paper: PMC11673364
Source: Rummagene, which extracts columns of genes from supplementary tables. Genes are given as human symbols even where the study used another organism, and not in the table's order.

Column: 12979_2024_487_MOESM1_ESM.docx-0-Target
Genes (9): B3GAT1, CD27, CD28, CD4, CD8A, KLRC1, KLRG1, KLRK1, NCAM1
